Gene lists read by software from the paper's tables and supplementary files (Rummagene). Names were converted to human gene symbols, whatever the organism studied; row order is not kept.

Genes (8): ADAM12, ANGPT1, C1QA, C1QB, HLA-DPB1, HLA-DRA, LAMC3, VCAM1
Column: 44318_2024_Article_283.nxml--Target

Genes (8): MYC, NFYC, NOTCH2, NOTCH3, PTEN, RAD54L, TAF12, TP53
Column: 44318_2024_283_MOESM2_ESM.pdf-3-NOTCH1

Genes (14): GABRA2, GABRB1, GABRB2, GABRB3, GABRD, GABRE, GABRG2, GABRQ, GABRR2, GRIA2, GRIA3, GRIN2A, GRIN2C, GRIN2D
Column: 44318_2024_283_MOESM2_ESM.pdf-6-CACNA1A

Genes (6): AFDN, CLDN1, CLDN2, JAM3, OCLN, TJP1
Column: 44318_2024_283_MOESM2_ESM.pdf-7-CLDN5

Genes (909): A4GALT, AARD, ABCA10, ABCA5, ABCA6, ABCA9, ABCD2, ABCF2, ABRAXAS1, ACAT1, ACBD7, ACCS, ADAMTSL1, ADAMTSL3, ADARB1, ADCYAP1R1, ADD3, ADGRA3, ADGRB2, ADGRG2, ADRA1A, AFF1, AFF2, AGBL3, AGTRAP, AIF1, AJAP1, AK4, AKR1C8, ALCAM, ALDH1A1, ALDH1L1, ALKBH2, ALKBH4, ANGPTL2, ANKFN1, ANKRD22, ANKRD66, ANKS1B, AP1S1, AP4M1, APBB1IP, APOD, APOM, AQP3, AR, ARHGAP12, ARHGAP26, ARHGAP45, ARHGDIB, ARHGEF2, ARHGEF39, ASTN1, ATAD5, ATE1, ATG16L1, ATG7, ATL1, ATOH8, ATP10B, ATP13A5, ATP1A2, ATP2A3, ATP6V1A, ATP8B4, ATPAF1, AUTS2, AXIN2, B4GALNT2, BACE2, BAHCC1, BAIAP3, BATF3, BCAT1, BCL11B, BCL2, BEND6, BEST4, BEX2, BIN2, BLNK, BLTP1, BOK, BPIFB3, BRD10, BRWD1, BTG2, BTN2A2, BUB1, BUB1B, C12orf42, C12orf56, C12orf75, C19orf81, C1QC, C1QL1, C1QTNF1, C1orf226, C3AR1, C3orf22, C9orf50, CA12, CA4, CA8, CAB39L, CACNA1A, CACNA1E, CACNA1H, CACNA2D4, CADM1, CAP2, CARMIL2, CASS4, CATSPERD, CBLN1, CBR1, CBX5, CCBE1, CCDC110, CCDC120, CCDC33, CCDC71L, CCDC80, CCDC85C, CCDC88C, CCN2, CCNJL, CCNY, CCSAP, CCSER2, CD226, CD2AP, CD44, CD74, CDC20B, CDC42EP4, CDCA7, CDCA8, CDH22, CDH4, CDH6, CDH7, CDHR1, CDK1, CDK14, CDKN2C, CELSR1, CEMIP, CENPF, CENPH, CENPI, CEP15, CEP72, CERS1, CERS3, CFAP161, CFAP45, CFI, CGN, CIAO2A, CIMIP2B, CKAP2L, CLEC7A, CLIC6, CLTRN, CMIP, CNGA3, CNGB3, CNNM2, CNTN3, CNTNAP2, CNTRL, COL22A1, COL23A1, COL2A1, COL4A3, COL4A4, COL4A6, COL5A1, COL8A1, COMTD1, CORO2A, COX19, CPAMD8, CPEB3, CPM, CPNE4, CPS1, CPXM2, CRACD, CRACR2B, CRB2, CRPPA, CRYAB, CRYBG1, CSGALNACT1, CTSD, CTSK, CXADR, CXXC4, CYP2J2, CYP4V2, CYP7B1, CYREN, CYRIA, CYSLTR2, DAB1, DACH1, DCDC2C, DCLK1, DDAH1, DDOST, DDX20, DDX25, DDX60, DEPDC1, DESI2, DHCR24, DIAPH2, DIRAS1, DIRAS3, DISC1, DLX3, DMBX1, DMD, DMRT3, DNAH10, DNAH3, DNER, DOCK10, DOCK8, DOK6, DPYS, DRC2, DTL, DYSF, E2F3, E2F7, EBF4, ECM2, EEIG1, EFCAB10, EFCAB13, EFCAB8, EFNB1, EGFR, EGR1, EIF2B1, EIF4EBP1, EIF4G3, ELF4, ELMO1, ELOVL7, ENPP3, ENTPD2, EOGT, EOLA2, EPAS1, EPB41, EPB41L3, EPHA8, EPHB1, EPHX4, EPX, ERAP1, ERCC6, ERCC6L, ERICH3, ESPN, ESYT3, EXOC6, EXOSC2, F2R, FA2H, FAAH, FABP4, FAM135B, FAR1, FAS, FBN3, FBP1, FBXO32, FBXO44, FBXO6, FCER1G, FCGBP, FERMT1, FGF13, FGFR3, FHIT, FIGNL2, FKBP5, FMN2, FMNL3, FNDC5, FNIP2, FOCAD, FOXM1, FOXO1, FOXP1, FOXRED2, FRK, FRMD5, FRMPD2, FRRS1L, FRY, FRZB, FSBP, FSHR, FTCDNL1, FXYD6, FYB1, GAB1, GAB3, GABRA2, GABRA3, GABRB1, GALNT11, GALNT12, GALNT13, GALNT17, GAREM1, GAS1, GATA6, GBP2, GBP3, GCAT, GCNT2, GDF7, GEMIN5, GET1, GFAP, GGT1, GINS1, GLA, GLIPR1, GLRX, GNB3, GNB4, GNG2, GNG4, GOT2, GPAT4, GPATCH4, GPC3, GPC6, GPKOW, GPR149, GPR155, GPR156, GPR180, GPR34, GPX3, GRAMD2A, GREB1L, GRIA2, GRIA3, GRIN2A, GRIN2C, GRM3, GRM7, GSTM4, GTF3C1, GULP1, H2AC6, HCK, HDAC9, HJURP, HLA-DQA1, HMGB2, HMMR, HNF4A, HOMER2, HOPX, HOXA2, HOXB3, HPD, HPSE2, HYAL1, HYCC1, HYI, ID1, ID3, ID4, IER3, IER5, IFTAP, IGBP1, IGF1, IGF2, IGF2BP1, IGFBPL1, IGSF21, IGSF9, IK, IKZF1, IL13RA2, IL1RAPL2, IL27RA, IL3RA, INPP5D, INPP5J, INPP5K, INTS12, IQGAP2, IRAG2, IRAK1, ISM2, ITGA2, ITGAV, ITGB3, ITPKB, ITSN1, JAKMIP2, JPH1, KATNA1, KCND3, KCNH8, KCNIP1, KCNJ13, KCNK13, KCNK9, KCNMB2, KCNN3, KCTD12, KCTD16, KCTD17, KIAA1755, KIF13A, KIF14, KIF21B, KIF2A, KIF4A, KIRREL3, KL, KLF13, KLHL2, KLHL25, KLHL32, KLK11, KLKB1, KRT5, LAG3, LAIR1, LAMA2, LANCL3, LARGE1, LAS1L, LBH, LEFTY2, LHFPL3, LHFPL6, LIPH, LLPH, LMBRD1, LMCD1, LMO2, LMO3, LMO4, LMO7, LMX1B, LNX2, LPAR5, LRAT, LRBA, LRCH2, LRRC39, LRRC4, LRRC61, LRRC63, LSP1, LSS, LY6H, LY75, LY86, LYAR, LYPD6, LYPLAL1, MAMDC2, MAML3, MAMLD1, MAN1A1, MAN1A2, MAOA, MAP1B, MAP3K15, MARCKSL1, MARVELD1, MASP1, MATN2, MBD3L1, MCC, MDM4, ME2, MEF2C, MEGF10, MEGF11, MEGF6, MELTF, MFAP3L, MGP, MICAL1, MICAL3, MID1, MINDY2, MKI67, MKX, MLIP, MMP14, MMP16, MNDA, MRM2, MRPS18A, MRPS18C, MRPS6, MRTO4, MS4A4E, MS4A6A, MT1G, MTCL1, MTFP1, MTSS1, MTUS2, MUS81, MUSK, MX1, MYCBP, MYO16, MYO6, MYOCD, NABP1, NAPRT, NARS2, NBL1, NCAPH, NCEH1, NCMAP, NCOA3, NCS1, NDUFS1, NDUFS2, NEB, NECTIN1, NETO2, NEURL1B, NKAIN3, NKAP, NLGN1, NMU, NNAT, NNT, NOG, NOL4L, NOL6, NOS1, NPAS2, NPNT, NQO1, NQO2, NR2E1, NR2E3, NR3C1, NR4A3, NRCAM, NRG4, NSG1, NT5C2, NT5DC1, NTPCR, NUPR1, OGDHL, OLR1, OPLAH, OSBPL6, OSBPL7, OSTM1, OTX1, OVCH1, P3H2, PADI2, PALLD, PALM2AKAP2, PARM1, PARPBP, PARVA, PARVG, PBX3, PBXIP1, PCDH18, PCDHB1, PCDHGA1, PDE3B, PDE4D, PDP1, PDXK, PDZD2, PDZD8, PDZRN4, PFAS, PFKFB2, PFKL, PGF, PGM1, PGM2L1, PHACTR2, PHYHIPL, PI4K2B, PIK3R2, PITPNC1, PITX1, PKD1L1, PLA1A, PLAAT1, PLAC9, PLCB1, PLCH2, PLD5, PLEKHG1, PLEKHG6, PLK3, PLK4, PLPP3, PLS1, PLXNC1, PNCK, PNMT, PPFIBP1, PPFIBP2, PPM1E, PPM1K, PPP1R13B, PRAME, PRDM11, PREX1, PRKCE, PRKRA, PRLR, PROM1, PRPF4, PRR5L, PRRG4, PSAT1, PSD, PSD4, PTGDS, PTGER2, PTPRB, PTPRC, PTRH1, PWWP3B, PYGM, QSER1, RAB30, RABGAP1L, RAD9B, RADX, RAI14, RAI2, RAMP3, RASGRF2, RAX, RBM20, RBM47, RCAN1, RECQL4, REEP3, RETSAT, RFX4, RGP1, RGR, RGS11, RHOBTB3, RIBC1, RNF144A, RNF220, ROBO2, ROBO3, RPL7L1, RRAS2, RTKN2, RUNX2, RYR3, S100A1, S1PR3, SACS, SAMD11, SAMD3, SAMD4A, SAMD5, SCGB3A1, SCGN, SCN3A, SCN8A, SDK1, SDK2, SEC63, SELENOW, SEMA5A, SEPTIN10, SERINC4, SERPINB13, SERPIND1, SERPINF1, SERTAD4, SETD1B, SETD4, SETD7, SGCD, SGMS1, SGMS2, SH3D19, SH3GL3, SH3KBP1, SH3RF3, SH3TC2, SHANK2, SHC3, SHISA6, SIDT1, SIPA1, SKAP1, SKAP2, SLA, SLC15A4, SLC16A10, SLC16A11, SLC16A12, SLC16A6, SLC16A7, SLC16A8, SLC17A5, SLC19A1, SLC1A3, SLC1A7, SLC22A4, SLC23A2, SLC24A4, SLC25A18, SLC25A48, SLC26A4, SLC35D1, SLC35F2, SLC35F4, SLC39A8, SLC4A2, SLC4A4, SLC5A11, SLC5A3, SLC5A5, SLC8A1, SLCO2A1, SLIT3, SMAD9, SMIM3, SMOC1, SNCA, SNTB1, SNTB2, SON, SORCS2, SORL1, SOX30, SOX4, SOX8, SP140, SP5, SPATA20, SPC25, SPDYA, SPDYE1, SPECC1, SPP1, SPTB, SPTBN2, SREBF1, SRGAP1, SRGAP2, SRGAP2B, ST3GAL1, ST6GALNAC5, ST8SIA1, STAMBPL1, STARD4, STAT4, STEEP1, STIL, STK17B, STK24, STOML3, STXBP5L, SULF2, SULT4A1, SURF6, SV2C, SYK, SYN2, SYNDIG1, SYNE2, SYNGR1, SYNJ1, SYT2, SYTL3, SYTL4, TAC3, TACC1, TAF1, TAFA2, TBC1D8B, TBCEL, TBXAS1, TCEAL5, TEK, TET1, TFCP2L1, TGFA, TGFBI, TGFBR2, TGM2, TGM3, THRB, THSD4, THSD7B, TIAM1, TIPE1, TLL1, TLN2, TLX2, TM7SF2, TMCC2, TMEM116, TMEM117, TMEM131L, TMEM156, TMEM158, TMEM163, TMEM178B, TMEM190, TMEM191B, TMEM200A, TMEM200B, TMEM260, TMEM266, TMEM38A, TMEM64, TMEM98, TMPRSS2, TMPRSS7, TMTC2, TNFRSF19, TNFSF10, TP53BP2, TPBG, TPD52L1, TPM2, TRABD2A, TRIM56, TRIM71, TRIM9, TRIP13, TRUB1, TSPAN11, TSPAN18, TSPAN4, TSPAN7, TTC3, TTC9, TTR, TWIST1, TXNDC11, TYMS, UBR5, UCHL1, UGT8, UHRF1, UNC5B, UNC5C, UNC80, UPF3B, USP3, VAV3, VEGFC, VGLL3, VGLL4, VKORC1L1, VSTM2L, VTN, VWA8, WIF1, WIPF3, WNT10B, WNT2B, WNT5A, WNT5B, WWP1, XK, XRCC2, ZC3H7A, ZCWPW1, ZDBF2, ZFR2, ZNF20, ZNF423, ZNF501, ZNF680, ZNF704, ZNF709, ZNF880, ZNF93, ZNG1E
Column: 44318_2024_283_MOESM3_ESM.xlsx-adult-gene

Paper: PMC11649822
